Paper: PMC13160972
Source: Rummagene, which extracts columns of genes from supplementary tables. Genes are given as human symbols even where the study used another organism, and not in the table's order.

Column: 11_2026_2268_MOESM1_ESM.xlsx-STable6_scDRS-Unnamed_1
Genes (1885): ITGAX, SHC1, RPL36, AK1, SAV1, CYSTM1, DNAJB1, ASH1L, ID2, RAB11A, SRSF7, RGS10, F11R, RACK1, CARHSP1, PIM3, SKP1, LAMB2, RBPJ, RCAN3, PTRHD1, MFGE8, CCN1, TASOR, FCMR, CD99, RPS27, ATAD2B, PALLD, RNASE4, NACA, POLR2A, SPI1, SHROOM3, SMAD3, SEC31A, DPYSL3, ARHGAP21, KRT8, EPB41L1, ITGA5, RAPH1, PHLDA3, GPX8, RESF1, R3HDM2, MCTP1, EMP2, RAC1, BPTF, CD151, SEPTIN10, MSRB2, NNMT, CAMK2N1, ST3GAL1, CAP1, SPARCL1, TRAF5, RDX, AHR, MCUB, PROCR, ENG, NAP1L1, FXYD6, DUSP16, FBLIM1, DR1, MXRA8, ADCY7, PODXL, HSPB1, TNFAIP3, CD44, EIF4H, PARP14, ID3, ZMIZ1, CAVIN3, BHLHE40, CHMP5, CPE, CTTN, GRN, QSOX1, BRI3, TAGLN2, SET, EIF3H, NFIA, RPS9, FKBP1A, PGF, MCAM, SLC44A4, CD109, RCN3, MPEG1, RALGDS, CLEC10A, CASKIN2, RPS21, CALML4, PTP4A1, HNRNPA1, RPS4X, RELB, ARID5A, RASIP1, FBN1, UBA52, ANXA2R, EFNB1, CRIM1, PPFIBP1, EIF1B, CDH17, HNRNPF, ZNF292, CCN2, PRNP, CTNNA1, PLAC8, SAMHD1, FILIP1L, KDM2A, ETS1, CD59, PKIG, RPL11, CCDC3, SELENOW, PTBP1, NFE2L1, SMIM22, RNF213, BCL3, MYOF, RPL32, TMC8, FUS, SEPTIN2, AIF1, ARPC5, EGR1, SNCG, FOXF1, RCN1, PKM, MACROH2A1, WSB1, SH3BP1, RPS20, ANXA3, BTBD3, MOB1A, SYTL3, TRIM31, HSPA9, TSPAN14, RSRC2, GAS6, POSTN, TUBA1B, TNF, GNG12, IL27RA, AOAH, TNFRSF12A, PLAC9, PGLS, SERPINE1, SIK3, KLF12, DRAP1, PCSK5, CRIP2, CAPN5, TMEM255B, CXCR4, NOTCH3, RPL5, RPL23A, ARHGEF12, CDC42BPA, ARHGAP1, LAMP1, HSP90AA1, DIPK2B, PPA1, INPP4B, PIK3AP1, RAMP1, ARID4B, FCER1A, DEK, PPIC, DIXDC1, EGLN3, UBE2N, IRF2BP2, CREM, EEF1A1, MAF, GASK1B, PER1, PARVA, ANXA4, AGPAT2, ARHGEF1, EREG, PCBP2, CDC42EP5, COL4A1, PSAP, BEX3, TCF7L1, SERPINB6, ATP1A1, DPYSL2, TC2N, GTF2I, FAP, TANC1, HSPE1, JUND, ZFP36L2, CRYBG1, TSHZ2, TP53I3, HNRNPM, CEBPD, VWF, RNF149, ECSCR, COL6A2, TSPAN3, RTL8C, LIPH, CLDN23, LIMA1, CD276, BNIP5, BAZ1A, SRGN, INSR, IFNGR1, APRT, NAMPT, PTPRC, ADAR, SOX18, ARPC1B, ILF3, XPO6, DBN1, MAL, LATS2, SMC5, CYTIP, YWHAQ, PCOLCE, TLE5, IL32, MYO9B, HCST, CEMIP2, PLXND1, CD3D, LEPROTL1, UQCRB, EEIG1, PRR13, RPSA, RAC2, H3-3B, PFDN5, SWAP70, HMGN2, NFKBIA, HNRNPA3, ACTR2, ANTXR1, ILK, PRSS8, TUBA1A, SLC25A5, STAT5B, AKAP13, PSORS1C1, MMP14, PRKG1, RARRES2, PTPN12, GNG10, NCF2, GLT8D2, TAF1D, RALBP1, AHNAK, RIOK3, ARIH1, RHOC, HLX, PDLIM4, AEBP1, ERBB2, UBAC2, NIN, WNK1, LAT, RPS15, OFD1, TPM4, BTG1, SAT1, DAB2, CDC42, CDC37, ITGAV, GATA3, PBXIP1, MAX, ACTR3, LRP5, SGIP1, GBP1, RILPL2, RAN, LMCD1, DCN, PLEC, SESTD1, NKG7, SPNS2, RPS13, TRIR, OLFML2A, VHL, FTH1, CAVIN2, PIK3R1, PRRC2C, SPON2, RBMS3, MYH11, NFIC, CD247, FMNL1, ATG16L2, EGFR, SOCS1, RLF, LOXL2, PON2, THBS1, SULF2, GAPDH, ESAM, ARHGEF17, MTPN, HNRNPK, CD9, COL3A1, LPP, CD3G, TRIM47, IL2RA, DUSP1, ARGLU1, CYYR1, CYB5A, CEBPZ, FBLN1, SOD3, CDKN2D, SEMA6A, CYRIB, SSBP4, NREP, DYNC1H1, GATAD2A, ANXA1, YWHAE, NR3C1, AMD1, CD7, CARD16, RPS11, DSP, UGCG, MYO1B, HTRA1, ARHGAP42, MFAP4, APBB2, BLTP1, PALMD, PTPN6, AKIRIN2, RPL4, CDC42EP1, DSTN, RPS6, F2R, TUSC1, AMOTL1, TPM2, IER3, GPR65, SCML4, CTSE, LGALS3, RPL10A, ADD3, TREM1, AOC1, CD4, BTF3, CTHRC1, RASGEF1B, TGIF1, COL6A1, DENND2B, TOM1, PTPRK, EIF4A2, PRPF8, PHLDA2, APP, CAST, KRT18, CIB1, CNOT2, CDC50A, RPS26, S100A13, NFKBIZ, S100A11, FLNB, SVIL, DYNLRB1, PRRX1, SHROOM4, RPS8, S100P, PDGFRB, CFL1, GBP2, EDN1, RHOH, NUCKS1, RPL10, SELENOM, KLF3, ZC3H12A, LAPTM4B, A2M, CDH11, PTMS, NPTN, RHOB, ABLIM1, NFKBID, SOX7, GMFG, RAB8B, IFITM3, RPL34, BIRC6, APOL1, TJP1, CHD4, NEURL1B, NKX2-3, GPRIN3, ABCC3, TNFAIP1, RCSD1, S100A10, TYROBP, CMIP, IL1B, IQGAP1, DEF6, PLSCR4, SOX6, ANKRD11, RUNX3, LMNA, DOCK8, CEACAM6, RPL37A, SYNE2, FOXO1, RSL1D1, YES1, TPM3, SERPINB9, PDCD4, SLFN5, CLTA, SMAP2, SLC2A3, ARAP2, ECE1, NUPR1, SPRED1, C1QTNF1, PID1, KIF13A, MAP4, PTMA, SDC2, ACVRL1, G3BP2, MPRIP, DNTTIP2, FLT1, SEPTIN11, PUM2, SAFB2, COX4I1, RPS28, TSPAN18, RNF186, CDK2AP1, SF3B1, AFAP1L1, LPXN, EIF3F, STAT1, RTN4, SASH3, NFIX, AFF4, DNAJB6, PNRC2, PDLIM1, YWHAH, TAOK1, RAMP2, GNB2, BCAM, STAT3, ENSA, REL, PAM, ELK3, UHMK1, NCKAP1, SOCS3, CD63, CNOT7, EEF1B2, YWHAZ, PSMB5, FAT1, KAT6A, MBP, KDR, GIMAP7, TBC1D10C, INPP5D, EGFL7, RPL18A, BCL6B, GJA4, SNRPD2, DAZAP2, SNTB2, TMEM176B, ANKRD50, ZFP36L1, CSRNP1, CHCHD2, RNF138, PDK4, LEPROT, BMP4, S100A9, PGRMC1, TUBB3, ZNF462, RPLP0, PSMA7, CAPNS1, NCOA7, LGALS2, SORL1, USP36, PDZK1IP1, PTGFRN, TMTC1, CHST11, CDC42BPB, NRP2, RAB2A, DOCK10, STRAP, SELENON, COX7A1, PLOD2, SIGIRR, TRAF3IP3, CSF1R, UNC5B, TGFBI, RPL15, PLEKHA1, RCAN1, RAB32, MALT1, WTAP, BACH2, EMP1, HSPH1, SLA, CFH, WAS, ADAMTS4, SKAP1, ARPC3, HEBP1, CST7, INSIG1, GPRC5B, TENT5A, RPL12, NBL1, NR2F2, GEM, COMMD7, PRMT2, FLT3LG, ADAMTS5, MYLK, IL7R, GNAI2, RHOBTB3, PDGFRA, BIN1, NOS3, MEP1A, ATP2B1, TGOLN2, CD48, CD2, APLNR, MGLL, RBPMS, VPREB3, TMEM98, ITPRIPL2, LSP1, CD81, PALM2AKAP2, TNS3, ASAP2, PMP22, SRSF10, NXT1, CDKN2B, DOCK1, DYNC1I2, GSTK1, KCNK1, SNX10, SENP6, TAGLN, CYB5R3, RBM8A, ADAMTS1, PRF1, FCGR2A, ACE, NLRC5, MMP15, PRPF38B, MAGI1, ITGB4, INF2, RPS5, ADAM15, ID1, PCGF2, CCDC80, DDAH1, ZC3H12D, TJP2, XRCC6, SERPINB1, RPL23, ATP5F1E, CDC14A, STK17B, SON, SZRD1, GALNT18, TWF2, COL12A1, MVP, OSBPL8, HNRNPL, KDM6B, ADGRL2, ACTA2, IGFBP2, COL18A1, UBE2L3, KLRB1, SLC44A2, NUAK1, DDX24, CAV2, ACKR3, FABP2, PKDCC, NDRG1, EWSR1, TCF4, BRD2, CHD2, FSCN1, CYP3A5, SRRM1, TAX1BP3, ELF3, CMTM6, TCF7L2, CTDSPL, TUSC3, OSTF1, CCNL1, SHOC2, CRK, TEK, FLNA, UBE2D3, DGKH, SMAD1, SPINK1, HSPG2, NDN, ARPC2, LMOD1, VAMP5, DENND4A, CELF2, VWA1, FXYD3, FCN1, TGFB1, RPL22, FGD5, HOOK3, DIAPH2, SH3BGRL, EZR, NCR3, FAM167B, FAM114A1, MPZL1, RASGRP2, SOX4, RBM39, PLOD1, RRAS, OXNAD1, COTL1, CHMP2A, CXCL12, CNOT12, MYO10, ZAP70, MAP4K4, SH3KBP1, STK3, HERC1, ABL2, RPL8, DNMT1, TBX3, BAX, CDH13, TMOD3, CDC42SE1, EDNRB, OSER1, EPS8, TNXB, YME1L1, EVL, PMEPA1, CLDN3, KLF9, GARRE1, ARHGDIA, MAP3K8, PPP1R15A, SOD2, MAL2, TRPV6, SH2B3, MANSC1, SORBS3, CHMP3, ANXA5, ATP8B1, FNBP1, CDHR5, SRGAP1, CCL20, NPNT, AP2S1, CAPZB, CD6, BAG3, DOK2, JAML, PTP4A2, LAPTM5, DAB2IP, IL2RG, TRPS1, HNRNPC, ABI3, CD37, TMC6, RBL2, ARID5B, ETV3, TMSB4X, HIF1A, EML4, ITK, CPVL, SMARCA1, DSG2, MECOM, JAM2, AHCYL1, MUC1, SELL, BCAP29, ATXN7, CYP2B6, FERMT2, PCBP1, FKBP5, PXDC1, DDX5, TNS1, SLC75A1, HEG1, GABARAP, TNFAIP2, FNIP2, GPR183, ICAM1, USP15, SRSF2, PTPN14, CLIC1, GNG2, ARHGAP30, INHBA, GNAI3, PREX1, PRR15L, LMO7, COL5A1, TCEAL9, JARID2, SFPQ, DDX3X, FHL1, SERBP1, PCDH17, HSP90AB1, RPS16, WWC2, LDLRAD4, ONECUT2, SHISA5, RCAN2, EIF3L, ITSN2, ACTB, UTRN, THRAP3, WLS, HCK, COL14A1, NFIB, PHLDB2, PNRC1, KHDRBS1, UBE2S, EID1, RPL41, EIF4G2, SARAF, MFAP2, CCT4, HSD17B2, HIP1, JMJD1C, APBB1IP, CRISPLD2, RBP1, ARF5, GZMM, FCGRT, QKI, PTEN, COL27A1, HOXA10, EIF3G, RPS18, AFAP1, SNX9, LSM14A, MS4A6A, RORA, RAMP3, ZNF521, SLC38A1, RTL8A, PPP1R14A, CYBRD1, RPS6KA2, MYCBP2, PLBD1, RRBP1, AQP1, RBMX, FKBP10, TIMP1, ARHGAP45, HNRNPU, MPDZ, PDGFB, MYO15B, SLC39A1, ELF1, BIRC3, ROBO4, RBKS, ARHGDIB, TRIOBP, DAPK3, PDLIM3, NSD3, PTK2, RPL37, AGR2, GALNT5, MIDN, EPS8L3, SOX9, TINAGL1, GNB4, MS4A7, CBLB, JAG2, WDR1, FAT4, KANK3, SERPINH1, GLIPR1, VEGFC, KRT19, UBXN1, PLAAT4, KLF4, TANK, SCARB2, STAT5A, TNFAIP8, FCHO2, PCDH1, ATP1B3, PARVG, TUBB6, ARHGAP9, LILRB2, PRSS3, FGD6, LYST, RPS4Y1, LUM, MALL, PITPNC1, STING1, ID4, VASP, ERG, C1R, IRF1, PHLDB1, CLDN7, PDGFA, ATP2B4, PLAUR, HES1, HERPUD2, WDFY3, TGFB1I1, CNRIP1, CEACAM5, PCM1, GULP1, CD82, LYN, DLC1, LUZP1, RPL35A, RNF145, PAXX, TNFSF13B, PCSK7, PDE4D, AKR1C3, TMEM50A, LCP1, NDST1, PARP8, AGR3, GTF2B, ELOVL5, BCLAF1, IDS, PTPRB, S100A16, ITGB2, RNMT, ARPC1A, THSD7A, NIBAN2, SCAF11, KLF10, JUP, ATOX1, COXFA4L2, STOM, PHLDA1, ANGPTL2, SPTBN1, SERPING1, RPL19, MUC13, THY1, TMEM45B, HNRNPA0, RPL38, GNA11, CD53, CNN2, COX7C, TNFRSF25, PARP15, TAB2, HSBP1, HINT1, PTBP3, CNKSR3, FGR, LIMS2, RASSF5, MEIS2, PTPRG, RPL24, CTNNB1, SHE, NOSTRIN, JAK3, PLPP1, SH3BGRL3, CTSK, TRAPPC1, IL1R1, TGM2, GDA, SMIM24, OSBPL1A, SRSF11, C1S, KIAA1217, STK10, FCER1G, EIF1, SDCBP, IL3RA, JAK1, CD93, EPCAM, SBDS, RSF1, RNPS1, UCP2, PPP1R2, FNBP1L, PBX1, PTPN22, RPS12, HP1BP3, SPRY4, ZEB2, TMA7, GPR4, PTGS2, IGFBP6, EPHA2, TAGAP, MGST2, ZFHX3, ARF6, PLAU, PXN, JUNB, PPP1R12A, SNX6, IFITM1, EFEMP2, ITGA4, RPS17, MRTFB, SSB, TAF15, STC1, PLCB1, ARHGEF15, PSMB9, CLDN4, CDC40, CYCS, HCFC1R1, TNFRSF6B, NR4A3, TRA2B, LPIN2, COL4A2, FAM133B, RGS3, RPL13A, ZNF503, EDNRA, SNX2, LAPTM4A, RPL14, NR4A1, TPR, RBMS1, ARRDC2, DDR2, STK17A, CDH5, PROS1, ASPN, EFNB2, MGAT4A, NUCLEOLIN, CALM3, CLEC11A, SLC25A3, BMP2, ANKRD12, F3, IER5, LITAF, CARD11, TM4SF1, TIE1, DEPP1, PIKFYVE, RBM38, ICOS, MARCKSL1, RPS19, AKIRIN1, MRC2, LGALS3BP, DIAPH1, CPNE8, GINM1, RGS19, RPL28, SAMSN1, RPL26, CORO1A, PPP2CB, RPL3, CGN, CNOT6L, EFHD2, TM4SF20, ANKRD29, MISP, SYNPO2, NOP53, TLN1, MSN, BACE2, RPS15A, UBXN11, RPS27A, HNRNPDL, COL5A2, PRSS23, CD96, GOLM1, WASF2, PTK7, ZEB1, SERINC5, SPOCK2, RPL35, LAMC1, BAIAP2L1, GIMAP4, LRRC8A, ARL4C, MAPK3, IGFBP3, LY9, SPTAN1, RBMS2, CFP, LRRC32, NOTCH4, IRAG1, GNG5, GNG11, CXCL2, PLXDC2, PEAK1, SYNPO, HNRNPH3, SNX3, BDP1, STAT4, CD2AP, SGCB, VCL, ENAH, MSRB3, ADGRE5, ZNF331, FOXP1, PHACTR2, RAP1A, FZD4, VIL1, MIER1, FYB1, ACAP2, SMAD5, CAVIN1, HES4, CCDC68, SMTN, SEMA3F, FHL2, RIPOR2, PPP1CB, MTMR11, ROCK1, RPL27A, RPL7, MYO1C, ZFAND5, CLTC, ADCY4, LTBP4, DYSF, GLUD1, CNN3, LAMA5, KPNB1, COL15A1, PPIA, SPARC, ISLR, TIMP2, PPIF, ABRACL, ZNF207, CLEC4A, CCNH, CLEC2D, PLVAP, PICALM, TNFSF10, RASAL2, MMP11, RPS14, SH2D2A, TNS2, TM4SF18, KTN1, DST, ATP5MC2, ALDH1A1, PFN1, MYO1F, GPCPD1, LHFPL6, RPL13, TM4SF4, UACA, PRKCH, GPBP1, TACC2, COMMD6, TPI1, MMRN2, RPL21, CXCL8, CTBP2, SIPA1L2, AGRN, CFI, MYH14, EIF3K, NAV1, BBX, REV3L, IGFBP5, MYL12A, EVA1B, TMBIM1, NINJ1, SELENOP, ARHGAP15, HTRA3, EDIL3, LAMA4, PTPN7, SLC25A37, ARL4A, TSPAN12, TMPRSS4, CKS2, RPS25, RNF130, FKBP9, CFB, GBP5, TEAD2, TSPAN9, TCIM, ETS2, PECAM1, ACTG1, SNRPB, CLIC2, PLEKHB2, CCNI, TM4SF5, SULF1, EPB41L2, PLK3, TGFBR2, LST1, ITM2A, RPL6, MYL12B, NFAT5, RPL39, SHANK3, ZNF704, ADIRF, DUSP2, SYPL1, TRAF1, TPM1, ATP6V0C, MXRA5, CSRP2, TIMP3, NHERF2, RSRP1, ADGRA2, PDE5A, ANKRD10, ADD1, AP2M1, PDLIM7, LTBP1, SPATS2L, NUCB1, PIK3CD, A4GALT, ITGA6, CAMK4, CLK1, GLUL, PHTF2, CHMP1B, BICC1, CDK17, DDIT4, BMPR2, ARHGAP23, PPDPF, DNAJA1, FMO5, CMTM7, WWTR1, HMGB1, IGSF6, LDHA, FAU, SLCO2A1, AAMDC, CRYBG3, PHF20, SOD1, H1-0, CHD1, CES2, OAF, RND3, KITLG, SDC4, NCOR1, PLSCR1, ITGB1, PTPRE, CAMSAP2, ITM2B, TRIM22, RIN2, NRP1, RNASE1, CD302, IGFBP4, APLP2, SMCHD1, ALDOA, KIF5B, VPS13C, EEF2, PMAIP1, PLS3, MAP1LC3A, DYNC1LI2, RHOA, TMC5, SH3PXD2A, FAM13A, IFI27, HYAL2, VCAN, TUBB, TPT1, VGLL4, RAB11FIP1, SLPI, ARHGAP29, SIT1, GUCY1B1, CALU, IKZF3, FBLN2, RASGRP1, FRY, EXT1, ASPH, RPLP1, IRF8, YAP1, CLIC4, SI, CARD10, TNFRSF1B, B4GALT1, COL1A2, PDLIM2, BMP1, NPM1, PTGR1, H3-3A, NES, ACTN4, B2M, HMGN1, LTB, LCK, EPHB4, TSPAN8, COL1A1, DCHS1, PAG1, CD5, MUC3A, RAB31, AOPEP, CSF3R, FILIP1, AAK1, RNF139, RAB34, CCL5, ALOX5AP, ALDH2, CTSC, REG4, PCDH12, RPL36A, ANP32B, SF1, MORF4L1, LIMS1, MYCT1, TMEM204, ANXA2, PTGER4, FGFR1, LRP6, ARL6IP5, IGFBP7, PRKCB, EMILIN1, BDKRB2, ZYX, MDK, BGN, GNAI1, ITGAL, PREX2, RASAL3, RPL31, RUNX1T1, MPZL2, SP100, EHD4, PPP1R18, TRIP10, MARCKS, ADGRF5, RHOG, CDC42SE2, FYN, ATP9A, LYZ, HEPH, CAV1, LMO2, CSTA, STAT6, TMEM131L, FARP1, GPRC5A, EMCN, PIK3IP1, RPS3A, MMP2, ANXA13, IGF2BP2, MLLT6, KIRREL1, LNPEP, DKK3, PLXNB2, GOLIM4, CD69, SRSF5, GGT5, PLPP3, LY6E, CD34, ITPRID2, RPL7A, IFITM2, ADAM9, CLEC7A, PGK1, CD22, TAMALIN, B3GNT5, GRB10, PVR, NR4A2, RPL27, TMEM47, NQO1, NR2F6, NIPBL, PDLIM5, ROBO1, DDAH2, MAP1B, PTPRM, VEGFA, RPS10, RPS2, DOCK6, ITGB5, EPAS1, YBX3, PXDN, PABPC1, GNA13, ROCK2, ST14, TMEM54, EHD2, KPNA2, FAM13C, NFKB1, IL6ST, PKP4, TOMM20, CCDC85B, GNB1, RBFOX2, MXRA7, GSN, RHOF, LAMB1, RPL29, CRTAP, CALCRL, SCP2, PLAT, TOMM7, CTTNBP2NL, ADAMTS9, TSPAN4, CYBB, LRP1, CSRP1, WIPF1, CD14, IRS2, DDX21, SUMO2, SMG1, PSTPIP1, FN1, YWHAB, HCLS1, CYFIP1, TTC39C, LIMD2, FAM135A, TSC22D1, EFNA1, LTBR, PPP4R3A, RPL30, LY86, AKAP12, ADGRL4, MTUS1, MAPRE2, RAI14, CCND3, RPL9, SERTAD1, S100A6, RPLP2, PNN, CAPZA1, CMTM3, WASL, CD1C, LIMCH1, RBM3, SH3BGRL2, MNDA, CUX1, JAG1, PLXNA2, SRP14, STK4, RAB13, PAWR, TMEM123, CRIP1, SH3BP4, KMT2E, RPL18, IVNS1ABP, FSTL1, PPP1R16B, CYTH1, ZC3HAV1, TMEM176A, NEXN, CALM1, RASSF2, IKZF1, ZFP36, BATF, AKNA, IL2RB, TMSB10, EPHX1, PLK2, MCF2L, KLF6, CD52, BCL11B, IL13RA1, MAP3K20, CALM2, NET1, NPDC1, SATB1, ATXN2L, EPC1, RAPGEF5, S100A4, SRSF3, TAP1, OGA, SUN2, ARRB2, PRAP1, LDB2, HNMT, NFATC2IP, SUN1, RGCC, ENO1, RBM25, MS4A1, DENND2D, PI3, SERPINF1, NASP, PEA15, MGP, BAZ2B, VMP1, PNISR, GCNT3, RARA, MYADM, RPS29, HSPA8, TSPO, LRRFIP1, CRY1, FOSL2, EEF1D, CCND1, TBC1D1, TBCB, TFPI, REEP3, ARL2, P4HA2, OSMR, EIF3E, RPS23, YBX1, CCR6, CDH1, TCF7, PLS1, ELN, MBNL1, DBI, FAM107B, UBB, ECM1, RPS7, AGO2, CFDP1, CHD3, HOXB7, CYLD, MYO6, BCL2A1, CAPG, PTPRR, PLCG1, SIRPG, SASH1, HDGFL3, ANXA11, COMT, GUCY1A1, PINK1, CLDN1, LDHB, BANK1, BSG, HNRNPA2B1, HBEGF, CALD1, ITGB1BP1, NFATC2, JCAD, CSK, TNFRSF1A, GNAQ, KRT20, HIGD2A, MYH9, RPS3, SH3D19, CST3, NECTIN2, LBH, ZNF267, TCEAL4, ARHGAP4, PAK2, CNOT1, CTSB, YPEL2, EEA1, MGST3, RPS24, BZW1, GCH1, FRZB, RHOJ, MUC17, GLIS2, CD28, CLEC14A, LYAR, CCR7, NXN, DUSP10, COL6A3, TACC1, TEAD1, SERPINA1, CREB3L1, DOCK4, SLC6A8, NFATC1, PIP4K2A, CLDN5, FLOT1, CSNK1A1, TUBB4B, GJA1, SAP18, PTTG1IP, KLF7, ISG20L2, MYO1E, TACSTD2, RNF125, MYL6, ANKRD44, AFDN, ACAP1, YWHAG, SDCBP2, TIPARP, SPINT1, F2RL3, CD200, CD83, CYGB, MYL9, CD3E, LCP2, CCNT1, ACTN1, LANCL2, LGALS4, TNRC6B, KALRN, GPSM3, THBD, RNF19A, VAT1, BCAR1, KANK2, CTNND1, NID1, MACF1, FXYD5, TSPAN1

Column: 11_2026_2268_MOESM1_ESM.xlsx-STable13_fastenloc_CRC-Unnamed_23
Genes (516): LTBR, SLC6A7, MYO9A, PTMS, SIK2, ZNF8, FADS3, ZC3HC1, DIP2B, CHCHD5, BMPR1B, UTP11, ZSCAN22, CERS5, ZNF132, SCO1, SPICE1, PDGFB, ADM, ZNF135, RNF169, EDC4, ARFRP1, CCND2, FAAP24, SLC27A5, CYP3A5, CUTC, FKBP5, SLC2A11, CLDN3, TMT1A, ZNF507, ATP23, STAB1, BMP4, MYNN, TERT, ABCC2, METRNL, SMARCD1, CXCR2, FANCE, ATF1, DUSP10, COX15, ATXN2, PGA5, ARPC2, GDPGP1, GOLGA8N, A1BG, PPP2R1B, C11orf52, DHCR24, ZNF586, GPBAR1, ASIC1, MED30, CDKN1A, AGFG2, LAMC2, ZRANB2, RHPN2, AXL, NEMP1, CATIP, B9D2, RIBC2, PRKG1, UBE2M, SENP8, DNAH1, GRAMD2A, MYH3, DACT1, EXOSC8, CLDN4, RAE1, SEMA3G, ZGPAT, CRYAB, CEP89, PILRB, SEMA4B, TNFSF4, LKAAEAR1, DBNL, SMAD3, ZNF274, TAF4, FN3KRP, NGRN, ANKRD36B, DERL3, CYP3A43, NACA, FBLN7, ILRUN, TMCC2, EXOSC5, RAB3IL1, FUT6, TNFSF18, ITIH4, AGAP2, TSC22D4, PPARD, CDKN2B, MYO1G, POU2AF2, PRICKLE4, COL21A1, MUSTN1, TMEM81, LRRIQ4, SLC2A4RG, ZFP90, LAMTOR4, DNMBP, RFT1, ZNF446, BCKDHA, TMEM116, ZC3H8, A1CF, CDH1, MTG2, LRP1, PCNT, COX14, DLAT, BLTP3A, SMC1B, PRR22, POU2AF1, XRRA1, FDXACB1, SFMBT1, CABLES2, PTPN1, CRTC3, DIP2A, SPATC1L, SLC11A1, MCM7, TWF2, B3GNT8, TMBIM1, CD200R1, ZNF497, GPATCH1, CCND3, HPSE2, PLEKHG6, GREM1, TLCD2, RNF225, PDE6A, POU6F1, PTGER4, CNTN2, KLHDC10, ACAD10, CARS2, LAMA5, LARP4, VPREB3, ZNF837, CTDSP2, TAF6, PDCD5, PARP6, TRIM4, HAL, CHRDL2, DMAC2, DIO1, RACGAP1, SIDT1, CHCHD10, ALAS1, OSBPL2, CBX7, OR2AE1, ABHD14A, RHEX, TXNDC15, XBP1, S100B, RRP9, METTL27, PBRM1, ANKRD36, DEF6, NCKAP5L, WDR45B, DRICH1, ZNF417, BMP7, FES, PIBF1, ZC3H6, PPM1M, STAT6, LMAN2L, C22orf31, C21orf58, ACTR1B, TMEM220, CEP126, TOPBP1, CDH3, C6orf89, ZNRF3, PPIA, TBCD, CTH, MAPK13, COPS6, ZIK1, GATA5, GGT1, ACSL5, PHF7, KLHDC8A, RPL10A, TULP1, KLF5, POU5F1B, MYH13, GANAB, CD9, KLF2, MAP2K5, PRMT2, KCTD20, AIRIM, FTCDNL1, ZNF70, PRPF6, ANO1, SH2B3, NAA25, BSCL2, RASL10A, VWF, TMEM131, FBLN1, ABHD11, TMEM270, SIRAL2, PARS2, RPS5, AQP5, CCDC80, INPP5B, FADS2, BCO2, TNNC1, TMEM91, TDRD12, PTGER3, BMP2, CFAP44, LIMA1, AP4M1, PKM, FN3K, TCF7L2, C1orf122, CACNA1I, EEF1A2, SLC7A9, CHMP2A, GOPC, ARPC5, ATP5MF, LIPT2, VPS37C, PREX1, EIF3H, BEST1, LPAR1, BORA, CLPTM1L, PLA2G15, LRP3, ARHGEF25, TUT1, RETREG2, CEACAM21, SMAD9, FURIN, TFCP2, ANPEP, PDLIM5, MYRF, MZF1, ALDH2, ASAH2B, TPI1, NR2E3, PITX1, CPSF7, ZNF324, NSUN5, MUSK, TBX5, ACTRT3, SPART, HMGCLL1, TMX4, NDUFA9, TANGO6, CNPY4, WDR88, NISCH, ZKSCAN1, GLI1, TEAD3, CYP2A13, PALM2AKAP2, FUT3, CCM2, SPSB2, GMEB2, NEK4, SLC25A26, ZNF774, CCDC97, GPC2, TPPP, BRAP, HEXA, SATB2, GNL3, SAXO4, GAS7, BCL2L11, EPS15L1, NACAD, PLEKHA6, ATG3, BCS1L, MZT1, ASAH2, TTC22, CPA4, SLC11A2, GOLGA8O, SBF2, NUAK2, SYNGR1, SF3A3, AZGP1, LETMD1, LSS, PRMT7, BLOC1S2, ETV7, PPA2, GJC3, NARF, BOC, FHL3, CDKN2A, TFEB, FEN1, RPL14, UPK3A, ARHGAP11A, SERPINF2, PHETA1, TCFL5, LRRC34, MAPKAPK5, NEU3, IL15, CEACAM7, HECTD4, MERTK, TMEM238L, CWF19L1, ANGPTL5, UQCC5, FASTKD4, FTCD, USP49, MCM3AP, TMEM132A, MTHFSD, PEDS1, SRPK1, ERICH4, CTNNB1, TBX3, STIMATE, IQGAP1, TNFRSF1A, ENTPD7, SMAD6, NT5DC2, TTLL13, CLPSL1, UBE2H, TGFB1, SLCO2A1, NRTN, ZAP70, COL4A2, PILRA, STX1A, PKD2L1, POU2AF3, TNFRSF6B, SCG5, TAF11, ZBTB45, GUCD1, TTL, TMEM258, TSPAN8, TMEM138, YBEY, AAMP, QTGAL, GLT8D1, ROS1, TRPC6, FOXC2, SLC7A6, SSR1, C2orf92, ZKSCAN5, RTEL1, SCUBE1, DCTN2, STMN3, MMP11, LCAT, RUNX2, ITIH3, SMARCB1, ERVK3-1, HNRNPUL1, ARHGEF38, PI16, GLYCTK, CPNE5, FAM186A, PTPN6, RBBP5, RGS19, FADS1, DSTYK, ZBTB46, ZSCAN21, ZNF710, CXCR1, CIB1, ANKRD27, NYAP1, CIMAP2, UTP23, TMED6, GTPBP1, CASS4, NCF2, ZMIZ1, NXN, DAGLA, DCBLD1, ANKS1A, PNKD, METAP2, EPHA10, LAMC1, ARFGAP1, STAG3, SDR9C7, EDN1, SS18L1, TMEM217, OPRL1, SERPINH1, TMPRSS12, RAB44, RAMP3, IDH2, SPCS2, SMG7, SLC25A28, TMEM87B, CSRNP2, CFAP68, PRKCD, ZNF584, TET2, COL4A1, CDX1, TTC28, ARMC12, RGPD8, CCDC117, DDX56, LRIG1, NTN4, ZMIZ2, POLR1B, PVRIG, LIME1, NUDT19, GLUL, RGL1, MAF
